Gene lists read by software from the paper's tables and supplementary files (Rummagene). Names were converted to human gene symbols, whatever the organism studied; row order is not kept.

Genes (20): ALDH1A3 ARPP19 ASCC1 B4GALT2 CKMT2 EI24 EXT2 FAF1 FGF13 INPP5A MORC4 MRPL33 NGRN PRUNE1 RAB15 SMARCD3 SORBS1 SSU72 TXNRD3 WSB2
Column: AJT-22-1976-s001.docx-7-Supplementary_Table_8_The_top_20_genes_by_p_value_increased_in_DSA-negative_vs_DSA-positive_mABMR
Caption: biopsies were prospectively collected at participating international centers collaborating on the INTERCOMEX study (Table **S1**)  Appendix S1  Click here for additional data file

Genes (18): CCL4 CD160 FGFBP2 GBP4 GNLY KLRC3 KLRD1 KLRF1 LILRA1 LYPD5 NCR1 NKG7 PLA1A PRF1 S1PR5 SH2D1B STX11 WARS1
Column: AJT-22-1976-s001.docx-8-Supplementary_Table_9_Top_20_genes_by_P_value_increased_in_DSA-positive_FABMR_N_112_vs_No_rejection
Caption: biopsies were prospectively collected at participating international centers collaborating on the INTERCOMEX study (Table **S1**)  Appendix S1  Click here for additional data file

Genes (19): CCL4 CD160 FGFBP2 GBP4 GNLY KLRC1 KLRC3 KLRD1 KLRF1 LILRA1 LYPD5 NCR1 NKG7 PLA1A PRF1 S1PR5 SCIMP SH2D1B WARS1
Column: AJT-22-1976-s001.docx-9-Supplementary_Table_10_Top_20_genes_by_P_value_increased_in_DSA-negative_FABMR_N_47_vs_No_rejection
Caption: biopsies were prospectively collected at participating international centers collaborating on the INTERCOMEX study (Table **S1**)  Appendix S1  Click here for additional data file

Paper: PMC9540308
